Gene lists read by software from the paper's tables and supplementary files (Rummagene). Names were converted to human gene symbols, whatever the organism studied; row order is not kept.

Genes (22): CCL5 IL9 CCL19 TNF VEGFA IL3 CALCA IL2 CCL27 TPO IL13 CCL2 CCL17 CCL3 TIMP1 IFNG IL5 KITLG IL10 IL6 IL4 IL17A
Column: v1.xml-Table_1-Cytokine_Protein_Array

Paper: PMC2630710
